Paper: PMC11461830
Source: Rummagene, which extracts columns of genes from supplementary tables. Genes are given as human symbols even where the study used another organism, and not in the table's order.

Column: mmc1.docx-0-Gene
Genes (8): ACTB TRPA1 TRPM2 TRPM7 TRPV1 TRPV2 TRPV3 TRPV4
